Paper: PMC6094462
Gene lists read by software from the paper's tables and supplementary files (Rummagene). Names were converted to human gene symbols, whatever the organism studied; row order is not kept.

Column: 13040_2018_Article_179.nxml--Genes
Caption: order to reduce potential false positives, a threshold for each algorithm was adopted here (CADD≥**1**)  List of prioritized putative regulatory SNPsADAMTS6ARID5BFOXO1AKAP13COL4A3TBL1XR1, KCMB2COL8A2
Genes (6): ARID5B FOXO1 COL4A3 AKAP13 COL8A2 ADAMTS6
